Paper: PMC8007824
Source: Rummagene, which extracts columns of genes from supplementary tables. Genes are given as human symbols even where the study used another organism, and not in the table's order.

Column: 41467_2021_21963_MOESM4_ESM.xlsx-PRMT7-regulated_proteins-Unnamed_2
Caption: control and PRMT7-knockdown cells (Fig. 1e, the first and second column). Upon PRMT7 knockdown, **2**  Supplementary Data 2
Genes (968): SRSF8, WIPI1, CYTIP, BTN3A3, REEP3, TRIM68, EPS8L1, ZNF3, CDK8, CREBZF, TDRD7, YBEY, FGD6, CRK, ZNF335, PRSS3, ZFP30, TMEM62, ELP4, ABRAXAS1, BTBD9, EEPD1, LAMTOR5, TCF19, USP21, VPS9D1, LEPR, FCHO1, CD99, DCLRE1A, GNB4, TNK2, ZNF627, MPP3, IFNAR1, METTL25B, HPS4, HLA-F, NPHP4, NEMP2, ATP8A2, DDT, TSPAN10, FMN2, ZNF274, SLIT2, NEIL1, RABAC1, C6orf47, ZSCAN20, SFMBT2, SEMA6A, P2RX4, CASKIN1, STK17B, COL19A1, TRIM45, HDDC2, FGFR1, TASP1, LRR1, TMEM108, KRT80, FAM110B, OTULINL, STARD3NL, EPHB4, ZNF691, RBM26, SEMA5B, FBN2, CBX1, KRT72, FZD2, FAM89B, NBEAL2, PYURF, POP4, TLX1, SERPINC1, FANCE, ZEB2, VGLL4, MINDY1, ZNF248, NBAS, TCIRG1, ZNF84, PAPPA, ZNF175, PCGF5, STRADA, MIB2, PPARD, PLA2G7, ZSCAN26, PLEKHG4B, DNAL1, MORC4, B3GLCT, UBOX5, REEP2, DMBT1, MED13L, ZBTB7B, MLLT10, GSTM4, MFSD6, S100A9, ATF1, MECOM, ZNF141, ZBTB12, REST, NLGN2, PLG, EEIG2, MOCOS, CCDC91, MTERF1, EFNB2, SOX6, SOX3, ZBED3, SIM1, AHSG, CSPG5, MAT1A, NR3C2, TGIF2LX, ZNF566, ACBD5, SEMA4D, ATG13, DENND2C, RFNG, MCM9, KRT14, CD302, TIPE1, SLC9A1, ARL14EP, FCSK, MPPE1, STOML1, ICA1, PCDHB2, RIPK1, TANGO2, NEDD4L, EGFL7, ZFYVE9, TOR2A, BACE1, CYB5D2, ZDHHC23, CDNF, DENND4C, EFNB3, WDR89, TEN1, TMBIM1, GRK5, SZT2, PRKACA, ANXA9, FANCC, MAPK11, COMMD2, KCTD2, SYN2, RNF31, PLXNA3, LMO4, PTPRM, OTX1, C1orf159, ADPGK, GGCX, LRFN3, EPSTI1, ADAM22, MISP, HAND1, MNX1, KIAA1671, MIMS1, SMPD1, EFNA5, CAMK4, ZNF37A, MED18, ENTPD5, CTDSPL, PLPP7, BAHD1, SLIT3, ISYNA1, ZNF417, UNKL, ERG28, VPS37D, ABCA5, PPP1R13L, GNPDA1, TBC1D19, GALNT18, FHIP1A, LPAR1, HLA-B, TTI2, RBP1, GRIP1, GNA12, KRT6B, DCD, SH2D3C, FAM221A, DDIT4, TMEM39B, CBLN4, TRIM9, CENPN, ZNF282, DYNLT2B, SECISBP2L, TMEM163, SCARA3, GCHFR, AFF2, MPHOSPH9, PIGQ, ZBTB38, CELSR2, LRP8, ZCWPW1, SLC38A12, MOSPD1, MLX, TCHP, GC, SIVA1, RASSF2, SLC71A1, IRF2, NFATC4, GNPTG, ABCB8, AKT3, TET2, SREBF1, PFKFB3, TMEM14C, ARHGAP22, S100A8, ENPP4, TCF7L2, RTEL1, PLBD2, C2orf72, RCAN1, MAP4K2, IKZF5, FBXW10, FAM89A, APBA2, APLF, ZCCHC17, ALG14, HMG20A, MICALL2, SLC16A7, GPATCH3, MXD4, SETD9, DSC2, DNAI3, KATNAL1, SSBP2, SIAE, TP53INP1, PDF, KCTD1, CGAS, LBH, TBC1D16, ZNF480, CPNE7, TEX2, NAB1, KLF13, SLC36A4, RAPGEF1, TRIM27, PHYHD1, MSRB2, ALX1, TPCN1, SDK2, FAM13A, APOB, MPND, RERE, LRRC28, PECR, F13A1, SLC2A4RG, ALG13, MTRF1L, A2M, TRIM16, SLC29A3, PRSS50, FGB, ZNF609, C1QL1, CUL9, PCDHB8, TRIM22, SIPA1L2, DNAH17, BGN, SLC2A13, AFF3, ASAP3, NACAD, GRAMD2B, OSBPL10, TRERF1, SERPINA10, CIAO2A, HUNK, SHKBP1, KIF1A, MYSM1, ZC3H12A, HYDIN, SEMA3C, PRR3, HIP1, DACH1, ARSD, USP4, POLR2I, MERTK, ZNF548, CHRM3, SIX2, GALNT16, ISCA2, LPL, DCLRE1C, SAMD9L, KHK, EFR3B, HOXB6, FASTK, GSTZ1, ZNF16, PGPEP1, SLC6A8, AFP, COCH, ZNF263, CADPS2, IDS, THBS1, SATB1, MAGED2, STON1, APPBP2, TTN, E2F8, MUC4, MTSS2, TPPP3, GFRA2, PACC1, SGSM3, PRODH, HELB, SLITRK5, HAPLN3, PEAK1, HBD, MBNL1, SRRD, CTSV, S100A14, NGF, SMAD5, DGKA, C3, LHFPL2, H3C1, USP53, COP1, NRM, FNIP2, ZBTB17, CENPK, KRT16, KRT6A, PDZD4, HEXIM2, THAP10, C1RL, FAM219A, ITIH3, ZNF286A, CCDC88C, IKZF2, CAMKK2, UBE2L6, RHBDF1, ARHGAP32, SLC2A12, PLEKHJ1, ZNF7, ZCCHC2, NDST2, PALM2AKAP2, CEL, DGCR6L, ZNF600, AJUBA, SFT2D2, ZSCAN21, JOSD1, SF3B5, EVL, PRDM16, CMYA5, RANGRF, SPRR3, ZNF397, TMEM177, PHLDB3, RBM18, TTYH3, PCDHB12, DGKQ, CLN6, FOXP2, FAM168A, GRID1, GPM6A, CGNL1, FBRS, ABLIM2, ITFG1, SHLD2, TPM3, TDRD5, CCNQ, FLG2, APOM, ZNF675, CAVIN1, ATP23, KMT2E, EVA1A, MAP1A, PRMT7, NKD2, CEP95, CES3, MAML1, PCMTD2, ZNF652, UCP2, BAP1, SOX12, TGIF1, ARSA, PELI3, TMEM135, PPP1R14C, ERCC6L2, KLHDC2, FAM219B, DSE, SLC33A2, ARHGEF10, VTN, WDR25, HBP1, PLEKHH2, NGFR, NKX2-2, THAP3, TRIM8, TMEM134, AMDHD1, DDX3X, PPP1R12B, TSHZ3, DEPTOR, PDCL, ZNF589, ALB, COBLL1, SLC17A5, HGFAC, PHYH, PITX2, PAQR3, EIF4E3, CENPA, AKAP19, CASP9, UFC1, TSC22D3, ZNF32, PKIB, TBX1, TXNIP, PLXNB1, LRP11, AMD1, TNRC6C, SP6, ZNF620, IFT172, ZNF12, GSTA4, INPP5J, KMT5B, TEAD3, VEZF1, NAXD, S100P, SNRNP48, POU3F3, SANBR, MRPL57, HOXB13, ZSCAN30, POLR3F, CENPO, EFNA1, PRKG1, WDR54, ATXN7L3, PRKAG2, BTD, PLEKHM1, MINDY4, LRRC8B, SH3BP5, PODXL, ZNF280D, RSAD1, ADCY7, ASB6, SLC39A13, LTF, SLC12A2, ANKS6, DAPK2, ZNF711, TG, ZNF623, DHRS12, CECR2, AKAP7, FBXO10, METTL15, RGS3, SKIL, TBC1D32, SPAG7, ARMC10, TBX18, UBTD1, ZFP36L1, DYRK1B, F5, RASEF, PDHX, FBXL17, TTYH2, SLC20A2, ZNF655, ZNF557, KLHDC9, PICK1, ABCA3, F2RL1, KRT1, CLCN6, DUSP22, PAX7, DIP2C, APOA1, SERPINF2, BLTP3A, CEP170B, PGGHG, LPIN3, DNAJC17, SDSL, TUB, RAB33B, FMO4, TMEM41A, KDM8, CIC, APOH, A1CF, SCARF2, ZFHX4, BACH2, TIMM10, BMF, PTPN18, TNS2, MTFR2, YIPF1, ZFPM1, TLR3, TADA2A, MMP15, ROR2, SLC67A1, KCNK1, SYT9, RHOC, DLEU7, CLK4, KIF24, CNST, LRFN1, NECTIN1, TRIM39, TTC3, SLC27A1, ATP5MC3, MEX3D, IGDCC4, SYTL1, ZDHHC21, PABIR1, ARGLU1, ARHGAP26, TSHZ1, FYRD1, SLC22A8, EPHA5, ZNF213, PLCH1, NRXN1, MOV10, EME1, ZNF446, KLHL12, HSPA4L, SLC2A8, NAPB, PEX2, SMOC1, SCP2D1, LENG1, ZNF503, CCDC66, ANKS3, RUNX1, NAT9, KHNYN, KRT77, SFXN2, STAG3, ABCD4, CLIC5, STARD10, LTBP3, ALKBH4, IMMP1L, HABP2, TSLIG1, CFH, CSTA, TBR1, CLEC3B, NBEA, FBXL6, AGGF1, TNIP2, CEP57L1, FLOT1, CEP120, ITIH2, PIGL, KLHDC10, MBTPS2, CBLB, DXO, LAMB3, MACROD2, TMEM143, TMEM219, ERBIN, OSBPL7, SCRN2, IZUMO2, HDDC3, STARD13, SFI1, WWOX, SEMA4G, COMMD8, ZNF253, F10, H1-5, ZNF90, ARL5B, FLVCR1, TCEAL3, GPC3, DDIT3, P2RX7, ADCK2, FAN1, TSPYL5, S100PBP, GPX3, KRT10, POFUT4, KCNMB4, ZNF358, TXNDC15, APOA4, TNFRSF19, SLBP, CA5B, PLEKHO2, OR52W1, PURG, ST3GAL2, POTEJ, BNIP2, PLEKHG2, LYRM9, DOP1B, R3HCC1, CDON, SS18L2, RAB11FIP4, GOPC, IFT140, DSG1, EMP2, C5, PLEKHG1, UST, FRMPD3, SP3, PLEKHA8, ABHD4, ZNHIT3, MIPOL1, SERPINF1, MAP3K3, NOS1AP, DLX1, GPR161, MT-ND4, RPS29, SAT1, DOCK7, NFYA, RNF141, EHD3, ZNF875, GALNS, C1R, ZNF764, TESK2, OGG1, KDM6B, TCEA2, SAT2, F2, NBEAL1, TMEM68, RBCK1, SIPA1L1, TMEM74B, SLC35F1, KATNIP, GLIS2, SETD1B, CENPL, NDUFB5, PTPDC1, TTC7B, BRK1, AMPH, CAPN6, TRAPPC6A, PRKCH, IFT22, IQCC, DYRK2, ZNF337, LACTB, KIAA0232, TBX2, TWSG1, BRAF, KRT2, PBX3, COA4, RABL2A, MRPL11, CHST7, TMEM260, ACVR2B, SLC71A2, CCNE1, TAF1C, DNAL4, SH3PXD2B, ZNF35, SLC25A28, TEX9, CACNB3, EMX2, SAMD8, TRMO, HAUS4, TMEM259, RBSN, SESTD1, PPM1E, KAT2B, CCDC112, ASL, GAREM2, RPP14, EIF4EBP1, SPHK2, TSPAN18, TET1, BAZ2B, AMOT, CTBP1, SLC12A9, ZSWIM1, LRIG2, CD58, ZNF696, PATZ1, SPATA33, TPST1, THAP11, MPC1L, MOGS, RBBP9, PDE7A, KRT9, DIPK1A, FKRP, GRAMD1A, FLOT2, RASSF3, MTX2, MCOLN1, FLRT3, NEK2, ATP13A2, METTL14, CRYL1, RNFT2, WDR26, KIAA0513, HECA, CAMK1D, NUDT4, PZP, ATP2A3, SSBP3, DIRAS1, TSPAN2, WIPF3, WHR1, DCP1B, APOD, SLC44A5, TOPORS, CTU2, SCOC, ADAT2, LYSMD3, NID2, NRBP2, GDPD5, TTC33, KHDRBS3, MEN1, KLHL42, LOXL1, KLHDC8B, DEF6, SMIM1, SMAP1, ABCC10, TERF1, ARHGAP19, MSL1, MEGF9, MAP3K11, ZFP14, GRAMD1B, TATDN3, DENND3, ABCG8, KDM5B, RTL6, SDHAF4, SYNC, PLEKHA6, MBNL3, LDB1, VCAN, ZNF714, STK32C, RPGR, ACSF3, ELAC1, TIMP3, TMEM45A, CASP10, STAU1, MPPED2, RTN1, S100A16, GPCPD1, FAAH, FBXL3, SNRNP35, MKS1, PSMC3IP, TROAP, KRT5, TXNL4B, KDSR, MYC, GJA1, GIT1, TRPS1, JMJD7, KMT5C, RPS4Y1, USP43, BUD13, EEF2KMT, TAGLN, SPATA2, FXR1, GALNT9, LPIN2, CACHD1, HYCC2, PRR36, SENP5, NIPA1, OGFOD2

Column: 41467_2021_21963_MOESM4_ESM.xlsx-PRMT7-regulated_proteins-Unnamed_5
Caption: control and PRMT7-knockdown cells (Fig. 1e, the first and second column). Upon PRMT7 knockdown, **2**  Supplementary Data 2
Genes (1037): ADGRV1, C5orf34, ELP6, ZBTB21, EAPP, GPAM, ZNF823, KITLG, TRPM4, ZFYVE26, MDFIC, FAAP20, ZNF474, NOL3, UBB, ASB1, LLGL1, LARGE1, ZNF202, ROGDI, KDELR1, PIP4P2, ZNF317, BICDL2, MITF, MINDY2, TRAIP, IFI30, CYP27C1, RBIS, ITM2B, ATL3, DHX33, CCSAP, C3orf38, USP33, MFAP3, NRXN3, RGS19, SKI, FNBP1L, PDPN, TTBK2, ZNF226, KRABD2, SCNM1, COL9A2, BMP8B, DHDDS, SACK1D, NHSL1, DAPK3, R3HCC1L, PNPLA7, CAPN7, EGFL6, ZBTB37, PIGA, MIGA2, ZDHHC4, PAQR4, ORC6, DENND1B, RPAP2, CYLD, RNF149, RBMX2, CASKIN2, MCEE, HOXC10, SPTA1, SPRY2, FRMPD1, ZNF567, ALPG, RXRA, PXYLP1, LNX2, ITPA, STS, LMBR1, TSEN2, GALNT10, ZBTB5, R3HDM4, ATG10, CDK5RAP1, GAS2L1, KIF23, ERRFI1, ORAI1, TP53RK, B4GALNT3, HOGA1, EPDR1, GUCD1, NFE2L1, NIPAL1, ARHGAP11A, ZNF354C, GPR107, DENND1A, PISD, POLR3K, PIEZO2, NSMF, TEKTL1, UBE4B, SLC25A40, CHD6, SKA1, PRKAR1B, RASSF1, TRIM5, KCNH7, HID1, USB1, SLC38A2, SYT16, MAP3K2, CAPRIN2, ZNF562, TECPR2, APBA3, ADAMTS2, FGR, STAMBPL1, PRAG1, CCDC92, CRPPA, TNKS, KRCC1, INIP, EML2, FGD3, ZMYM6, GPATCH2L, RIGI, ALPK3, HMBOX1, ZFAND6, MPV17, STK25, PALB2, DUSP16, DSG3, SLC25A38, RAD51AP1, LRRC24, PARP12, MARVELD1, ELMO1, P3H2, SAMD4A, TRNAU1AP, ARC, MAP3K6, IFI35, MSANTD4, SLFN12, ALDH1A2, TEX30, NOL12, SAPCD2, ARMC5, COL18A1, HMGXB3, PSENEN, CEP162, SLC2A6, TINF2, SPRED2, KLF10, AFMID, NSD1, KLRG2, NR2C1, PRXL2B, TLE5, OPA3, EAF2, NFKB2, VAPA, DRC2, PARL, MTF1, SLC1A3, SNCAIP, HTR1B, CHST3, OGDHL, UTP14C, CANT1, SNUPN, VAV3, ZGRF1, RAB30, TRMT44, FLT1, LMTK1, LATS2, UBQLN3, KIF18B, PABPC4L, TGOLN2, MAST3, C1orf87, LONRF1, RNF115, SDCCAG8, ACVR1B, HEG1, ALPL, ZNHIT1, SUV39H1, NUDT18, NSMCE1, ZNF484, TUSC3, AASDH, ANKRD13C, STC2, IFIT3, PLD6, ZNF649, ABCC5, RXYLT1, ZRANB3, CHPT1, LRIG3, MAP2K6, ID3, DET1, USH2A, SGO1, SDF2L1, SORT1, TGFBR3, CARD8, CDK10, SPTBN4, SENP1, MMACHC, CRIM1, COG7, SMO, FGF2, RPGRIP1L, TMC6, BBS5, LYSMD2, ELOVL7, RPL39, ZDHHC7, TRIM38, PYCR3, ARHGAP39, ATP5MJ, IRF5, GLUD2, DOCK3, E2F4, FAM43A, MANEA, NSUN6, PLEKHA3, UBASH3A, MVP, NDNF, FRMD4A, GALNT4, MISO1, PXDN, DAPK1, MXI1, TSC22D2, TNFAIP3, SELENOM, LHFPL6, DBF4, ZNF813, IGFBP2, CSF1, CTU1, PGBD1, KLHL18, MAP6, KLHL26, CCN2, IL27RA, PRDM2, RASSF7, E2F5, RFWD3, VPS13B, RNF32, HRG, ARHGDIB, ZNF264, STX3, DNAJB5, MRPL51, NFIL3, C9orf78, WDR47, LYRM2, G2E3, SLC25A33, BMP2K, FUT1, SLC25A30, EXOSC4, ABHD2, TXNDC16, NRIP3, PLIN2, OR6C75, CEP85L, SLC9A9, MND1, TENT4B, ZNF529, WHAMM, DNAJC6, GDF11, FAM222B, RAB29, ELMOD3, DTNB, GALNT11, PTPN3, ST3GAL4, N4BP3, IFRD1, ZSCAN9, VWA5A, BCL2L12, TIMM8B, CDKN2A, PTCH1, APBA1, PIWIL3, FOXI3, ABHD18, MREG, OIP5, RIPK4, POLQ, SLC25A42, C2CD3, DEAF1, MORF4L1, SH2D4B, AREL1, TRIP12, RPUSD1, SRSF12, BCAT1, ZNF266, CAMKMT, CCND2, TANK, CHN1, GAP43, PSTK, CCDC18, SMURF1, ACACB, RAB1A, RHOU, ZNF354A, DGKE, PEX6, NDFIP1, THRA, DCAF17, ELL, PPP1R16A, ADAM19, ZNF436, PLAC1, TBC1D12, DDX41, KLHL9, PIP4K2A, NCR3LG1, CYBRD1, DLX3, MCOLN3, FCHSD2, ASB13, FBXO42, TIMP2, CCND1, UBE2F, NUMBL, PNMA8A, KCNJ11, LMCD1, MANEAL, GNG4, DSTYK, RITA1, GAS2L3, SH3RF3, ZNF367, FIG4, TGFBR2, DEPDC1, GLYCTK, AHI1, TMEM63A, SPIRE1, SEMA4B, DDX60, SMIM13, USF1, CREM, HSF2, B4GALT2, EPHA2, MRPS33, SLC16A3, CLMP, KIAA0586, SYNM, EMC9, FGFR3, BTN3A2, PRSS23, AP1S3, SDC4, POT1, NYNRIN, ZNF771, PARP4, KIF3A, TP53I3, DTNBP1, MAPKAPK5, CTTNBP2, SYTL2, FILIP1, GORASP1, TRAF3IP2, UPRT, CDR2, SIRAL2, SASH1, NDN, SNX24, FARP2, MAP3K1, ZDHHC12, FOSL2, ZNF653, MAP2K3, MECOM, PPP1R3F, NUDT7, SNX21, GLRX2, RGPD5, TMEM131, PNPLA4, ROBO4, TNFSF9, ZNF280B, KLHL27, SELENOH, MMEL1, PYROXD1, NPTX1, UBE2Q2, SLC9C2, DUSP1, FAM174B, NDST1, CBFA2T2, LRP12, DENND4A, ATAD2B, SEZ6L2, CLOCK, SNX11, RAP1GAP, MRFAP1, FAM133A, EVI5L, CTDSP2, DDX19B, KLHL23, FZD3, PAIP2, L1CAM, BCDIN3D, LRP2, TAB3, RNFT1, EXT1, DMWD, DEDD, PCDHGC3, MMP12, CABP2, E2F7, MDM2, HMOX1, DOCK1, GEM, TBL1X, STXBP6, MAPK8IP2, TRIM23, CREB3, HSPBAP1, TNC, USP35, AGRN, SFRP1, MBTPS1, SHQ1, TMEM232, ZNF689, PWWP2A, YAF2, KIN, ANXA8L1, C6orf136, ASXL1, ABCB9, BCL6, ZNF888, CSNK1G1, SMCR8, SLC46A3, FMC1, RELB, FNDC3B, ZNF791, CYTH2, TRIML2, RELT, MLXIP, IQSEC2, GFPT2, WIPF1, CLK2, SPIN4, ADCK1, FOXF2, AHDC1, PLEKHA4, CKM, KAZN, COL1A1, FAM149B1, SCML1, CERCAM, EXOSC2, HSPA2, RAB5B, NPRL2, FOXD2, SCMH1, SC5D, HLA-DRB4, ST7, UNC13B, FANCG, TPRN, NEK3, CCDC69, ZNF707, RIMKLB, TRAF6, CYP20A1, PRICKLE3, NSUN7, SPHK1, MIGA1, ID1, CDKN1A, FREM2, TYW1, PXDC1, CARD11, LOXL4, SNRK, KCTD3, CHFR, NALCN, SNAPC5, NDUFAF7, GPN2, GPC5, BRSK2, KLHL8, TMEM59, GLS2, GRID2IP, DTD2, MADD, ZNF593, TFPI, AMPD3, RALGDS, SLC31A1, RINL, GPR137B, WRAP53, GALNT7, NEK6, WDR90, EN2, FAM193B, GSE1, CCDC150, PDZD11, ANKIB1, EFCAB7, JADE2, C8orf88, SULT1C2, CDKL2, PRR11, PHLPP2, GALNT3, ACP3, NEU3, PDE4D, STIL, TMEM138, OTOP3, CHST10, RGPD8, MAPKAP1, FRMD4B, NXPE3, PIK3CD, RNF187, POMGNT1, PEX7, APBB2, IQCE, CDKN2B, RNF168, ZNF613, SPATA31D1, NELL2, PROSER1, TOP6BL, EPHB1, XYLB, BST2, ITGB1BP1, YIPF4, COX8A, NCOA4, TAF11, COL4A1, ZNF827, TAF1D, RIBC1, ENPEP, STAP2, LCORL, TUBE1, PACSIN1, MNT, CPEB2, KCTD5, PCNX1, RFK, DIS3L, BCAS4, SLC25A17, PCK1, POLR3B, MKNK2, TPCN2, CRACR2A, GPSM2, TXNDC11, FAM111A, ATF6B, STK17A, DNAAF2, B4GALT5, CBARP, ABITRAM, MGRN1, CAB39L, ABCB1, CCN1, CHKA, KRT15, TMEM17, FCGRT, UNC5C, CILP2, SLC6A6, KANK3, CEP72, LRRIQ1, ENKD1, PCSK6, RAB40C, RCE1, NEDD9, ZCCHC7, SDHAF2, BSCL2, FADS3, COL15A1, TMEM98, MAN2C1, RNF26, UNC5B, SCIN, ANKRD36C, RTN4R, CEP19, ZNF160, CREB3L2, SNX17, TBXA2R, DSC3, HDAC7, MID1IP1, TSPAN33, PER3, ABHD13, PER1, SLC2A1, ARHGAP8, ATP5IF1, SUV39H2, CEP152, ALG9, BUB1, METTL22, EMC6, DCAF15, CDK11A, GPAT3, ZNF277, HEPH, PNMA1, GNPTAB, ZFAT, TSSK4, NUDT16, ABTB2, TP53INP2, KLHL25, PTPRU, ZNF701, SRSF4, PDGFA, RIT1, TNFAIP2, DNM3, ATG4A, ARHGEF37, TAPBP, SMYD3, C2CD2L, GRN, PHLDA2, SCFD2, SCYL3, GPN1, ADRA2A, CDK6, METTL6, ART4, MYL7, ITGB3, ZMYM5, AGFG2, ODR4, JUNB, RETREG2, ICAM1, FBXO21, CDKL5, DNAH2, MAGI3, UBP1, KLHDC7A, NFKBIL1, RNF128, POM121C, OPHN1, ETNK1, TMC7, APTX, TOP1MT, TPRG1L, TBC1D22B, TMEM242, SALL1, RBM41, AMPD1, CA13, DPH2, ACVR1, ZNF398, IK, NBPF8, TTC39C, AFAP1L2, SPRY1, STARD7, CNN1, PCDHGB5, PRADC1, SLC25A26, TRIM37, ALKBH8, BAG5, UNC119, SYBU, GTF3A, KLF12, NICN1, ELL2, TPGS2, GSTCD, DUSP7, BCL11B, RAB19, ALKBH7, ANKRD44, TUSC2, WDR53, ANKRD50, ANAPC4, PSMB9, HHAT, DPP8, NUS1, NKX6-1, ITPKC, LAMA3, ETAA1, FIZ1, SACK1G, ADCY3, SLC10A7, LIPT1, POMK, DDHD2, ING4, SIAH1, ZNF740, RMI2, DPH1, CEP250, SRCIN1, RNF122, LOXL2, TOR1B, RAD17, JAG1, RND3, NR1I3, ENTPD7, SLC25A46, UBE3B, RNF170, LTO1, ASPSCR1, UBN2, RFESD, GATC, FBH1, DNAI4, RNF41, NACA2, TNFRSF9, VCPKMT, COL14A1, CUEDC1, PIEZO1, TMEM256, SLC34A2, CEP76, ESRP2, TMEM40, SLC43A2, CPAP, UBE3D, CEP164, APOE, CEP295, NDUFAF6, SIDT2, EMILIN2, SIX5, UBL3, PAFAH2, MT-ND2, MBOAT1, IRF7, ADM, FEM1B, PROS1, SH3BP2, CTNNBIP1, CHML, MGAT4B, MAPK8IP1, RILPL1, CCDC169, TPST2, COQ4, PLEKHF1, LRRC49, SLC2A3, UGT3A2, WWC1, KIT, MAGEB6, PPM1L, OSER1, SIRT7, PARP14, WFIKKN2, DLG5, IFIT1, FCHSD1, SELENOS, ANKRD33B, DNAAF11, COA8, SH2D3A, STK39, REV3L, ATP5MK, EPB41L4A, TBCCD1, INPP5D, FIGN, UPF3A, CRY1, AURKAIP1, CEBPB, SHPRH, ZCCHC14, MLKL, TPGS1, FHIT, RADIL, APOBEC3F, SEMA4F, TMED8, TMEM87B, ARL4D, CD82, ISG20, TEC, USP37, IFIT2, DDX4, MUC16, EPB41L4B, MAP3K8, ZFAND3, GAS6, ITSN1, SHISA2, ATP8A1, C5orf24, ZNF444, NUDT14, IL13RA1, FTL, GAL, MET, CLK1, ETNPPL, POLM, SYDE2, BARD1, ANKRD16, IRF1, ANKH, SOCS6, MTMR8, SLITRK6, WDR5B, OGFOD3, UNC13D, KIFC3, TTC17, SMURF2, CLTCL1, CASP4, RAB43, ETS1, DNAJB9, AGAP1, WDFY2, PIM1, CLN3, STEAP3, CNTLN, ZNF629, RAB26, CYRIA, NRSN2, CT45A5, RUNDC1, NHSL2, DNAJC18, CHCHD7, DLL1, TMEM102, CRIPTO, CALHM2, GBGT1, TIMM17A, ZNF700, MTMR4, ARL4C, STEAP2, COL3A1, IFFO1, SERPINE2, LRRC7, MTRF1, LARP1B, MBP, PRR15, KDM4C

Column: 41467_2021_21963_MOESM7_ESM.xlsx-PRMT4-regulated_me1_FC_2-Gene_name
Caption: PRMT, similar approaches used to identify PRMT7-regulated arginine methylation were employed for PRMT4 and PRMT**5**  Supplementary Data 5
Genes (271): RBM27, IRS2, PHF21A, NKX6-1, BCOR, SMARCC1, ARHGEF17, HNRNPA0, LARP4B, EIF4G2, KMT2D, NCOA6, UFM1, KRT19, C1orf35, TCF3, MAML2, CCT7, RAVER1, ATRX, FAM120C, PSPC1, PRRC2A, CDK12, FFAR4, SMARCD2, HROB, EBF3, RCOR3, CPSF4, BCL9, NFIB, ARHGAP33, FBRS, KRT1, BPTF, EPN1, DDX17, RANBP2, POM121C, SMARCA4, TRIM33, TLE3, ATF7IP, HNRNPL, CCAR2, FHOD3, NCOR1, TOX4, WIPF2, NKX2-4, NCOA1, MED12, TLE1, RBM7, WDR33, PRRC2C, TTC28, RBM42, RBM33, KHDRBS1, DAZAP1, CCAR1, NFIC, SMARCC2, HNRNPH3, PAX3, NCOR2, HSPB8, TRIP6, EP300, ASXL2, ARHGAP32, TP53BP1, SHROOM3, TPR, EIF4ENIF1, PPP1R14C, EP400, RNF214, CSTF2, ZNF703, PABPC1, SMARCD1, TAF9, SART3, PATL1, KDM1A, QKI, SRRM2, AKAP8, RFX5, MED14, PAIP1, MRTFB, OTUD7B, PRPF40A, MEIS1, NCOA5, SON, CEP85, SUPT5H, HLTF, ARHGEF40, DCP1A, PSMF1, PKP4, ELF2, ZNF318, HNRNPM, PPP1R10, POLR1G, GPKOW, MCAT, XRN2, TRIP12, KRT9, PUM2, CCT3, GLI2, ATXN2L, FAM120A, RAB34, DHX9, TRIM24, PPME1, SAMD1, ZBED3, FUBP3, RBFOX2, AHNAK, HNRNPK, TTC31, ACD, FNDC3A, HNRNPU, DIDO1, NOTCH3, HNRNPA2B1, SFPQ, ACIN1, TCEAL5, CECR2, MBD6, ZC3H7A, CNOT12, DTX2, PHF3, SLAIN2, DMRT3, INPP5J, RPA1, EXOSC6, CHD7, GATAD2A, SMG6, AIMP2, TAP1, TUT4, HNRNPA1, NKX2-1, FGD1, TP53BP2, SMG7, RBBP6, MIA2, SRCAP, PPP1R13L, KRT2, NONO, CREBBP, SNRPA, RPIA, ANGEL2, CC2D2A, SLC30A6, CCDC6, PPM1H, TFG, MCRIP2, PAXX, HNRNPDL, SF1, CHERP, STAU1, TULP4, DIAPH3, YLPM1, ZNF503, USP7, MPLKIP, LZTS2, CSTF2T, SNRPB, WDR36, NUP133, GSE1, RC3H2, PDLIM5, AKAP8L, PDLIM7, TCERG1, BAG4, KRT8, GADD45GIP1, TROAP, RBM14, ADAM9, TALDO1, ADNP, SF3B2, MAGED1, NUP107, KHSRP, PCF11, SAP130, SAMD4B, PROSER2, UBR5, POM121, SESN3, TNRC6B, TAF6, EIF4G1, ARID3B, FOXC2, BCL11B, CHAMP1, LATS1, HCFC1, MIDEAS, SRRT, SIPA1, AJM1, GATAD2B, CABP1, WASF1, RSRC2, LMNB1, SNRPN, SEC24A, MBNL1, PYGO2, XRN1, ARID1B, MNX1, BTF3, TAGLN2, NCOA2, PRRC2B, PPP1R3F, DUSP11, NUDT21, WIPF1, YTHDC2, CIZ1, F12, CRTC2, KCNAB2, SPEN, ZC3H18, PDCD6IP, ARID1A, CAT, GSPT2, ADAR, PABPC4, RCOR2, SMN1, KRT18, DERPC

Column: 41467_2021_21963_MOESM7_ESM.xlsx-PRMT4-regulated_me1_abolished-Gene_name
Caption: PRMT, similar approaches used to identify PRMT7-regulated arginine methylation were employed for PRMT4 and PRMT**5**  Supplementary Data 5
Genes (247): SNRPA, KRT2, KMT2D, EIF4G2, SIPA1, TAP1, TRIM33, FFAR4, HCFC1, DDX17, CECR2, MCRIP2, CEP85, KRT9, SHROOM3, TROAP, TALDO1, PSPC1, CSTF2, RBFOX2, MNX1, PPP1R3F, GATAD2A, PHF21A, ZC3H18, RBM27, ELF2, CIZ1, SUPT5H, SMARCA4, HNRNPA1, RBBP6, PAX3, HNRNPK, PABPC4, CCAR2, DMRT3, FBRS, PABPC1, PDLIM5, TTC28, ARID1B, FGD1, ZC3H7A, NONO, TOX4, EBF3, ANGEL2, SFPQ, MBNL1, PHF3, RAB34, EIF4ENIF1, RBM42, HNRNPM, TTC31, NKX6-1, AKAP8L, LARP4B, GADD45GIP1, SF3B2, SMARCC1, EP400, PRRC2A, WDR33, TUT4, DTX2, GATAD2B, PDLIM7, BCL11B, HNRNPU, DCP1A, CREBBP, RCOR2, KDM1A, TRIP6, NUP107, EIF4G1, RANBP2, PDCD6IP, RPIA, FHOD3, CCAR1, CRTC2, MED14, POLR1G, MBD6, SRRT, SMG7, SRRM2, SRCAP, MIDEAS, OTUD7B, TP53BP1, LMNB1, NFIB, QKI, PATL1, AHNAK, HSPB8, SAMD1, XRN2, ACIN1, PPME1, STAU1, WIPF2, RCOR3, PRRC2C, DUSP11, CCDC6, IRS2, POM121, AIMP2, WIPF1, SAMD4B, PROSER2, ATXN2L, RBM33, CNOT12, SMARCD2, CHD7, HNRNPA2B1, DAZAP1, CABP1, NCOA2, SLAIN2, SMARCD1, DHX9, HNRNPDL, PPP1R10, CPSF4, CSTF2T, CAT, RNF214, SMARCC2, GSE1, TCF3, ARHGEF40, CDK12, TRIP12, TAGLN2, PRRC2B, UFM1, SART3, POM121C, SLC30A6, ARID3B, F12, SMN1, HNRNPA0, NCOA5, MIA2, NFIC, NKX2-1, DIAPH3, SAP130, BAG4, BTF3, HROB, NCOA6, YTHDC2, SNRPB, MED12, FNDC3A, FUBP3, HLTF, EP300, BCL9, RAVER1, EPN1, SEC24A, KRT18, ATRX, GSPT2, ARHGAP33, PKP4, NCOA1, ZNF318, TPR, RFX5, CCT3, AKAP8, KRT19, TAF6, TULP4, TLE3, PSMF1, CHERP, ADAM9, ADAR, BCOR, PPM1H, WDR36, PPP1R13L, TAF9, WASF1, NUDT21, DIDO1, NOTCH3, ARHGEF17, SPEN, PYGO2, RC3H2, KHDRBS1, NKX2-4, KRT1, ARID1A, SMG6, TP53BP2, USP7, MEIS1, ATF7IP, MRTFB, SF1, NCOR1, LZTS2, SON, FOXC2, TRIM24, PUM2, BPTF, SNRPN, ACD, XRN1, PAIP1, CHAMP1, GLI2, YLPM1, RBM14, LATS1, RPA1, PCF11, INPP5J, ZNF703, TLE1, MAML2, ASXL2, NCOR2, TCERG1, TFG, DERPC, ADNP, PAXX, TNRC6B, KCNAB2, AJM1, PRPF40A

Column: 41467_2021_21963_MOESM7_ESM.xlsx-PRMT4-regulated_me2_FC_2-Gene_name
Caption: PRMT, similar approaches used to identify PRMT7-regulated arginine methylation were employed for PRMT4 and PRMT**5**  Supplementary Data 5
Genes (153): HNRNPH3, SFPQ, PSPC1, ARID1B, HROB, BPTF, BBC3, NKX6-1, ARHGAP33, TFG, PHF21A, PPP1R10, INPP5J, TAP1, CECR2, CCDC6, TAF4, KRT8, MIA2, SRSF5, C1orf35, RANBP2, EIF4G1, BCL9L, XRN2, DERPC, ZNF703, HNRNPK, PRR36, HCFC1, GLI2, SEC24A, KMT2D, SRCAP, BCL9, NCOA2, PATL1, ATRX, KHDRBS1, KHSRP, BAG4, ARHGAP32, SLC30A6, RAB34, CCT7, TOX4, ETV3, CRTC2, TRIM33, DMRT3, NPAS1, SMN1, RCOR2, FBRS, FGD1, TAF4B, STAU1, TULP4, IRS2, EPOP, PRPF40A, ZNF414, CSTF2, RBM42, AIMP2, RCOR3, HTRA2, HNRNPU, RBM3, PTCD1, NCOA1, MAP3K10, RUNX2, YLPM1, GPS2, PDLIM7, ADAR, PDCD6IP, DIDO1, NFIB, RBFOX2, PABPC1, NCOA6, MED12, DCP1A, FHOD3, ZNF503, SLAIN1, WIPF1, EP400, ZNF598, HNRNPA2B1, WDR33, EGFR, PCF11, TAB2, GSPT2, ATF7IP, PABPC4, TLE1, ARID3B, DTX2, FFAR4, ADNP, KCNAB2, MIA3, TLE3, SNRPB, SRRM2, NFIC, RBM27, AKAP8L, SMARCD2, SART3, TRIM24, MBD6, FAM168A, GLI3, QKI, SAMD4B, SCAF4, TAF9, HNRNPA1, BCOR, KMT2C, NCOA3, LARP4B, POM121, HNRNPDL, SMARCD1, RPRD2, HNRNPM, BTF3, KRT18, CHD7, GATAD2A, CSTF2T, GADD45GIP1, MBNL1, SSBP3, SNRPN, PDCD7, PRRC2C, PDLIM5, SF3B2, HOXC13, MPLKIP, WDR36, RC3H2, MCRIP2, RFX5, HNRNPA0, PRRC2A

Column: 41467_2021_21963_MOESM7_ESM.xlsx-PRMT4-regulated_me2_abolished-Gene_name
Caption: PRMT, similar approaches used to identify PRMT7-regulated arginine methylation were employed for PRMT4 and PRMT**5**  Supplementary Data 5
Genes (142): BCL9, HTRA2, BCOR, SRCAP, ATRX, YLPM1, HNRNPDL, SCAF4, GLI2, TAF9, HNRNPA2B1, RCOR3, WDR33, HOXC13, KRT18, TAB2, INPP5J, EPOP, PABPC1, PSPC1, MIA3, HCFC1, SEC24A, AKAP8L, PHF21A, SNRPB, RCOR2, HNRNPA1, FFAR4, SLC30A6, MBNL1, PDCD6IP, CCDC6, HNRNPA0, DERPC, PRR36, PDLIM7, ARID3B, AIMP2, BTF3, MPLKIP, MCRIP2, XRN2, CHD7, BAG4, RBM42, ADNP, TRIM24, RBM27, PDLIM5, IRS2, CECR2, HNRNPM, CSTF2T, MED12, FGD1, PATL1, PRRC2C, KMT2D, HROB, HNRNPK, SLAIN1, SAMD4B, GLI3, SART3, PPP1R10, GATAD2A, DCP1A, GADD45GIP1, EP400, TAP1, DMRT3, FHOD3, NCOA6, ARID1B, HNRNPH3, WIPF1, SMARCD2, QKI, TOX4, PRRC2A, WDR36, RAB34, ZNF414, KMT2C, PABPC4, TULP4, FAM168A, RFX5, TRIM33, MIA2, ARHGAP33, RPRD2, NKX6-1, RANBP2, TFG, BPTF, PTCD1, GSPT2, MAP3K10, RC3H2, BBC3, EIF4G1, CSTF2, SSBP3, PCF11, PRPF40A, STAU1, DTX2, TLE3, SRRM2, ZNF598, NPAS1, SF3B2, SMN1, NCOA3, SMARCD1, NFIB, TLE1, FBRS, RUNX2, PDCD7, ATF7IP, NCOA2, GPS2, TAF4B, DIDO1, CRTC2, LARP4B, BCL9L, ETV3, SNRPN, MBD6, RBFOX2, NCOA1, POM121, ADAR, KCNAB2, KHDRBS1, TAF4, SFPQ, NFIC

Column: 41467_2021_21963_MOESM12_ESM.xlsx-Bremang_vs_us-Unnamed_3
Caption: Supplementary Data 10
Genes (49): HNRNPUL2, PRPF6, TAF15, EWSR1, CAPRIN1, EIF4H, EIF4G1, DDX5, HNRNPH1, NONO, FUS, TAF6, DHX9, RBM27, PABPC1, PABPC4, BRIX1, SRXN1, SNRPB, SF3B2, ILF3, KIF1C, ZNF326, HNRNPA3, HNRNPAB, HNRNPU, TRIP6, DIDO1, KHSRP, SNRPA, SFPQ, HNRNPH3, AKAP8L, SNRPN, HNRNPA2B1, WDR33, SERBP1, RBM3, RBMX, SRRM2, SNX3, SRSF1, NCOA5, HNRNPA1, HCFC1, PNN, KHDRBS1, ALYREF, DDX17

Column: 41467_2021_21963_MOESM12_ESM.xlsx-Sylvestersen_vs_us-Unnamed_3
Caption: Supplementary Data 10
Genes (148): MAP3K20, DSP, HNRNPAB, FUS, PROSER2, KLHDC10, ZSWIM8, OTUD5, CWC15, KHSRP, DIDO1, KIF5B, CIRBP, EIF4G1, UBE2M, ARID1A, QKI, SLX4, NUP133, TSSC4, BAG4, BCL9, TUT4, SERBP1, POM121, PHF3, INPP5J, MAST2, CSTF2, PPP1R14C, SMG1, BRIX1, HNRNPA3, RBM3, DENND11, SF3B2, RPS10, SRSF9, NUP107, OSBPL10, SNF8, HNRNPUL2, DYNC1LI2, HNRNPH3, ZFTA, SNRNP70, PAIP1, SRRM2, VPS13C, CNOT11, COG5, SFPQ, HNRNPDL, CAPRIN1, SAFB2, AKAP8, SART3, YBX3, CHD1L, FMR1, PRRC2A, CASC3, SLAIN2, LARP4B, TONSL, BYSL, RBM42, XRN2, RBMXL1, TRIP6, PNN, RANBP2, WDR33, PABPN1, REXO1, YLPM1, TINF2, TARDBP, UFL1, HNRNPH2, GIGYF2, TFG, AIMP2, HNRNPD, EXOSC6, TXLNG, C1orf35, HNRNPA0, HNRNPA1, CNBP, BTF3, NCBP2, HNRNPU, E2F3, WIPF2, GTPBP6, DDX5, TCERG1, BPTF, CSTF2T, SON, SUPT5H, ZBTB10, PCNX3, CCDC117, G3BP2, VIM, RLIM, API5, LRRC40, NUP153, FUBP1, CLASP1, ZNF326, ZGPAT, KIF1C, ING5, PABPC1, NRGN, YIF1B, MSI1, DCAF10, PSPC1, KMT2D, LMNB1, FBXL18, KHDRBS1, TPR, HNRNPF, ATXN2, AKAP10, SCAF11, HSPA8, DERPC, DDX54, RBM27, SRXN1, HNRNPA2B1, G3BP1, ZXDC, TRIM33, EIF4H, RPIA, ARHGAP21, AKAP8L, NAV1, HNRNPM, BRWD3

Column: 41467_2021_21963_MOESM12_ESM.xlsx-Bremang_vs_Sylvestersen-Unnamed_3
Caption: Supplementary Data 10
Genes (28): EIF4G1, RBM27, SFPQ, DDX5, HNRNPA2B1, KIF1C, HNRNPH3, HNRNPUL2, FUS, HNRNPA1, EIF4H, TRIP6, SRRM2, CAPRIN1, BRIX1, RBM3, HNRNPU, HNRNPAB, SRXN1, KHDRBS1, ZNF326, SERBP1, PABPC1, KHSRP, LSM11, SF3B2, DIDO1, WDR33

Column: 41467_2021_21963_MOESM9_ESM.xlsx-Proteinscommonlyregulatedby457-PRMT4_5_and_7_common_substrates
Caption: The observation that PRMT4, 5, and **7**  Supplementary Data 7
Genes (62): BPTF, LZTS2, ARID3B, NCOA2, CCT7, FAM168A, POM121, SON, INPP5J, SNRPA, HCFC1, AKAP8L, SNRPN, KHDRBS1, ARID1A, HNRNPA1, HNRNPDL, STAU1, NUDT21, DERPC, FAM120A, SF3B2, CSTF2, HNRNPA2B1, RBM14, RPIA, EIF4G1, RANBP2, CEP85, WIPF2, ZNF703, WDR33, PDCD6IP, KRT8, SMG6, SLAIN2, PSPC1, RBM27, HNRNPK, RBM3, SNRPB, KRT9, HNRNPH3, SRRM2, DDX17, WIPF1, XRN2, C1orf35, PRRC2C, PABPC4, BCOR, TRIP6, KRT1, TFG, DIDO1, PRR36, SFPQ, HNRNPM, HNRNPU, SART3, BTF3, AKAP8
